Source: Rummagene, which extracts columns of genes from supplementary tables. Genes are given as human symbols even where the study used another organism, and not in the table's order.

Genes (6): YAP1, CCN2, NFKB1, KIT, CXCL12, PDCD4
Column: IJG2017-6496570.nxml--Molecular_target
Caption: to play key roles in the acquisition of particularly aggressive tumor phenotypes [13, 39]. **Table 1**  Known targets for deregulated miRNAs in thyroid tumors and association with genetic alterationsKITn. d.n.d.CXCL12CTGFNF-kBPDCD4YAP

Paper: PMC5606057
